Gene lists read by software from the paper's tables and supplementary files (Rummagene). Names were converted to human gene symbols, whatever the organism studied; row order is not kept.

Genes (121): ACTB, ADM, AHR, AKR1B1, ALOX12, ALOX15, ALOX5, ATF3, B2M, BMP2, C2, CCL2, CCL20, CD274, CD28, CD3E, CD40, CD68, CD86, CDH1, CITED2, CSF2RB, CTLA4, CXCL17, CXCL8, DUSP5, EHMT2, EPHX1, ESRRG, FKBP4, FOXP3, GADD45B, GAPDH, GPER1, GRIP1, HAND2, HMBS, HPRT1, HSP90AA1, IFNAR1, IFNAR2, IFNG, IGF1R, IHH, IL10, IL10RA, IL10RB, IL12B, IL12RB1, IL12RB2, IL17A, IL17RA, IL17RB, IL18R1, IL1B, IL2, IL2RA, IL4, IL4R, IL5, IL5RA, IL6, IL6R, ISG15, ITGA1, ITGA4, ITGA6, KERA, LIF, LTA, MCTP1, MLC1, MMRN1, MUC12, MUC4, MX2, NCOA1, NCOA2, NFKB1, NFKB2, NR2F2, OAS1, OXTR, PAQR5, PAQR7, PAQR8, PAX8, PDCD1, PDK4, PGK1, PGR, PGRMC1, PGRMC2, PIBF1, PRF1, PTGES, PTX3, QRFPR, RPL19, SDHA, SELL, SERPINE1, SOCS1, SOCS3, SPP1, STAT1, STK32A, TET2, TGFB1, TGFBR1, TGFBR2, TLR2, TLR4, TNF, TNFAIP2, TNFRSF1A, TNFRSF1B, TUBB4A, VAT1L, WNT4, YWHAZ
Column: skab208_suppl_supplementary_data.xlsx-Probe_summary-Gene_Name
Caption: et al., 2018. A complete list of genes and probe sequences is provided in **Supplementary File**  Click here for additional data file

Genes (112): ADM, AHR, AKR1B1, ALOX12, ALOX15, ALOX5, ATF3, BMP2, C2, CCL2, CCL20, CD274, CD28, CD3E, CD40, CD68, CD86, CDH1, CITED2, CSF2RB, CTLA4, CXCL17, CXCL8, DUSP5, EHMT2, EPHX1, ESRRG, FKBP4, FOXP3, GADD45B, GPER1, GRIP1, HAND2, HSP90AA1, IFNAR1, IFNAR2, IFNG, IGF1R, IHH, IL10, IL10RA, IL10RB, IL12B, IL12RB1, IL12RB2, IL17A, IL17RA, IL17RB, IL18R1, IL1B, IL2, IL2RA, IL4, IL4R, IL5, IL5RA, IL6, IL6R, ISG15, ITGA1, ITGA4, ITGA6, KERA, LIF, LTA, MCTP1, MLC1, MMRN1, MUC12, MUC4, MX2, NCOA1, NCOA2, NFKB1, NFKB2, NR2F2, OAS1, OXTR, PAQR5, PAQR7, PAQR8, PAX8, PDCD1, PDK4, PGR, PGRMC1, PGRMC2, PIBF1, PRF1, PTGES, PTX3, QRFPR, SELL, SERPINE1, SOCS1, SOCS3, SPP1, STAT1, STK32A, TET2, TGFB1, TGFBR1, TGFBR2, TLR2, TLR4, TNF, TNFAIP2, TNFRSF1A, TNFRSF1B, TUBB4A, VAT1L, WNT4
Column: skab208_suppl_supplementary_data.xlsx-Lymph_node_tissue_statistics-Unnamed_0; skab208_suppl_supplementary_data.xlsx-Reproductive_tissue_statistics-Unnamed_0; skab208_suppl_supplementary_data.xlsx-WBC_statistics-Unnamed_0; skab208_suppl_supplementary_data.xlsx-Spleen_statistics-Unnamed_0; skab208_suppl_supplementary_data.xlsx-Gene_steroid_correlations-Unnamed_0
Caption: et al., 2018. A complete list of genes and probe sequences is provided in **Supplementary File**  Click here for additional data file

Paper: PMC8363041
